Gene lists read by software from the paper's tables and supplementary files (Rummagene). Names were converted to human gene symbols, whatever the organism studied; row order is not kept.

Genes (238): IFI44L, IFITM3, DNAJB11, FICD, TMEM156, NUPR1, TRANK1, LOC128125822, IL21R, ZNF501, BCAT1, MMP10, BHLHA15, PSORS1C1, VAV1, TRIB3, CXCL8, MYOM2, ALDH1L2, TMEM88, SP110, DENND2D, BTC, EEF2K, ATF4, RAB39B, STC2, SLC43A1, DDIT4, MYLK3, PLCD1, KCTD11, AARS1, WFDC3, SLC3A2, IL18, KLHDC7B, SLC7A1, CEBPB, C11orf96, TUBE1, TAC1, ERO1B, PRSS3, TUBGCP5, PDIA4, ZNF502, BTBD7, KLF2, APOL1, PARP9, WARS1, TLR6, HSP90B1, TMC1, SLC35B1, MYBPHL, DNAH17, CSGALNACT1, PDE6B, CALR, MANF, LGR6, CHAC1, CGA, FGF21, GMPPB, ITGAX, DTX3L, CTH, GSDMD, DMRT1, STAT1, DNAJC3, SCN7A, SLC39A14, IFIH1, GPR158, FGF19, NOP9, PFN4, BATF2, PPP2R3B, ULBP1, ISG15, IFRD1, PCK1, ESRP1, CD36, CREB3L2, SELENOK, XAF1, UBE2L6, DNAAF8, IFIT2, RIGI, SEL1L, PPP1R15A, SLC1A4, AXL, IFIT1, C19orf73, ARHGAP9, DHX58, PLSCR1, PRSS16, TRIM55, SDF2L1, IFI6, FAM167A, CDK2AP2, GBP3, DDIT3, CRELD2, KIF6, NDUFA3, GARS1, REC8, PRKN, OAS2, IFITM1, IFNL2, MEI1, MMP13, CRELD1, SLC7A11, MSRA, TXNDC5, APOL6, JDP2, MTHFD2, FUT1, ZMAT4, KCNH7, NKD2, PYCR1, FRG1, PSAT1, EPSTI1, DNAAF6, SLC7A5, GDF15, TCF19, MX2, ALPK2, TCIM, GAGE12G, SAMD9L, AGMAT, DNAJB9, GAGE12H, BEST1, CXCL11, STMN4, C7orf57, WIPI1, FBLL1, GBP4, IFNL1, ATF3, CALCB, XBP1, PLEKHG4, LOC102724560, COXFA4L2, CLDN7, PARP10, XYLT1, CMPK2, PTPRH, GNAT3, GPT2, CCNA1, LYPD3, LAMP3, IFNL3, KRT17, DDX60, PLEKHN1, OAS3, CBS, HELZ2, SEC24D, INHBA, PHYHIPL, RAET1L, SYVN1, RBKS, IFIT5, SLC6A9, S100A16, CEBPG, CDRT4, SAMD9, CXCL10, GPCPD1, H2AC25, IFIT3, WDR25, AKNA, OASL, ZMAT1, EDEM1, HSPA5, IFI35, MSTO1, MTLN, INHBE, HHIP, OAS1, IFI44, CEBPD, SYTL1, NUTM1, GLRA3, SH3TC1, HERPUD1, MAP1LC3C, ADM2, PHF1, TRIM22, HSF1, TNFRSF9, BST2, RSAD2, DDX60L, ARL14, TMEM140, CCDC163, ZNF165, ASNS, PRPH2, IFNB1, CNTNAP3C, IRF7, CNN1, MX1, PARP12
Column: mmc2.xlsx-DEG-up-Gene_ID
Caption: Multimedia component 2

Genes (235): AGMAT, IFI6, TCIM, MX1, SLC35B1, IFITM1, KLF2, ITGAX, DDX60L, OAS3, ERO1B, BTC, ZMAT4, WDR25, SELENOK, PRKN, TRIM22, DNAH17, IFNL1, DNAJC3, RBKS, CDK2AP2, DNAAF8, MANF, ASNS, ZNF501, BTBD7, FGF21, KLHDC7B, CREB3L2, GNAT3, IFI44, CGA, HERPUD1, CMPK2, CXCL10, FICD, H2AC25, LAMP3, SLC3A2, CEBPB, ADM2, SYTL1, ATF3, GLRA3, GSDMD, CLDN7, GPR158, PTPRH, UBE2L6, NUTM1, TNFRSF9, GMPPB, XAF1, DHX58, SCN7A, NKD2, FGF19, TRIB3, CTH, MTLN, WIPI1, FUT1, OAS2, DENND2D, CRELD1, SEC24D, SAMD9, IFIH1, BCAT1, TUBE1, MTHFD2, PHYHIPL, EEF2K, NUPR1, GAGE12G, MEI1, GDF15, DDIT4, RAET1L, WFDC3, EPSTI1, CCNA1, AKNA, PLEKHG4, IFNL3, ARL14, PRSS3, GPT2, C19orf73, GPCPD1, DNAJB11, MMP13, KCTD11, BST2, CEBPD, GBP3, HSP90B1, SLC7A1, TXNDC5, IFI35, DDIT3, HELZ2, HHIP, RSAD2, APOL1, STMN4, IFIT3, DMRT1, SLC1A4, DDX60, IFI44L, BEST1, CBS, PLCD1, SLC7A11, ZMAT1, ZNF165, IFNB1, GBP4, XBP1, CRELD2, KIF6, IFIT1, OAS1, TLR6, JDP2, PFN4, MSTO1, STAT1, SEL1L, CNN1, CNTNAP3C, KCNH7, SLC7A5, CHAC1, ALDH1L2, OASL, TMEM140, LYPD3, CALCB, MSRA, FAM167A, BHLHA15, HSF1, ULBP1, INHBE, IFIT5, CCDC163, TMC1, PDIA4, C11orf96, PCK1, GAGE12H, ESRP1, MYLK3, CD36, ZNF502, BATF2, PSAT1, IFRD1, DNAJB9, NOP9, PARP10, AXL, SLC43A1, MAP1LC3C, DTX3L, ATF4, TUBGCP5, ARHGAP9, PLEKHN1, PRSS16, APOL6, FBLL1, VAV1, SLC6A9, MMP10, CXCL8, KRT17, LGR6, IRF7, IL21R, STC2, SAMD9L, XYLT1, NDUFA3, TMEM88, EDEM1, SLC39A14, CEBPG, IL18, PARP9, CDRT4, CSGALNACT1, SP110, SYVN1, AARS1, ISG15, MX2, INHBA, MYOM2, RIGI, SDF2L1, IFNL2, CALR, S100A16, PSORS1C1, REC8, WARS1, PPP1R15A, PRPH2, TRIM55, TCF19, IFITM3, IFIT2, C7orf57, DNAAF6, TAC1, TMEM156, FRG1, RAB39B, PDE6B, PYCR1, PLSCR1, COXFA4L2, HSPA5, PHF1, SH3TC1, MYBPHL, ALPK2, CXCL11, PPP2R3B, PARP12, TRANK1
Column: mmc2.xlsx-DEG-up-Gene_symbol
Caption: Multimedia component 2

Paper: PMC10006212
